Source: Rummagene, which extracts columns of genes from supplementary tables. Genes are given as human symbols even where the study used another organism, and not in the table's order.

Genes (89): CEP290, DCDC2, B9D2, PIK3R4, CEP104, XPNPEP3, DYNC2I2, BBS4, IFT52, KIAA0753, TCTN1, IFT57, TMEM237, HOXA4, SCLT1, BBS1, TXNDC15, NPHP4, BBS5, INVS, CC2D2A, TCTN3, PDE6D, TTC21B, IFT54, KIF7, TMEM138, ANKS6, B9D1, DDX59, RPGRIP1L, INPP5E, CPLANE1, TMEM107, IFT27, ARL13B, MKKS, SLC41A1, IFT81, MKS1, AHI1, USH2A, EVC, BBS10, BBS7, POC1B, C2CD3, ZNF423, NEK8, KIF14, TMEM231, IQCB1, LZTFL1, MAPKBP1, GLIS2, WDPCP, ARL6, HSD17B4, CEP41, IFT172, IFT80, DYNC2I1, KIAA0586, EVC2, TMEM67, KATNIP, TMEM216, NPHP3, TRIM32, HOXB6, SDCCAG8, CCDC28B, WDR19, BBIP1, OFD1, ALMS1, CEP120, IFT122, TBC1D32, TTC8, IFT43, CEP164, TCTN2, BBS2, CSPP1, CEP83, NEK1, WDR35, BBS12
Column: mmc1.docx-0-Gene

Genes (71): TRIM32, C2CD3, BBS2, AHI1, ARL6, TMEM231, TMEM67, BBS12, IQCB1, DDX59, MAPKBP1, WDPCP, CEP83, IFT122, FAN1, B9D2, KIF14, TCTN3, IFT140, CEP120, TMEM237, BBS4, CEP104, DYNC2I2, TCTN2, DYNC2I1, NEK1, IFT81, WDR35, BBS10, PDE6D, WDR19, CC2D2A, ZNF423, XPNPEP3, IFT172, KIAA0586, BBS7, B9D1, ARL13B, TMEM107, CEP164, ANKS6, BBIP1, IFT80, CSPP1, KATNIP, MKKS, TCTN1, BBS5, PIK3R4, CEP41, NEK8, RPGRIP1L, DCDC2, INVS, DYNC2H1, TTC21B, LZTFL1, PKHD1, INPP5E, TTC8, BBS1, CEP290, SDCCAG8, MKS1, GLIS2, IFT43, BBS9, KIF7, CPLANE1
Column: mmc1.docx-0-Alias

Genes (147): TP63, B3GLCT, FGFR2, CYP21A2, VANGL1, CISD2, FANCE, PCSK5, HOXA13, AMER1, KCNH2, PEX1, GDF6, PIGN, BCOR, OFD1, DIS3L2, IFT74, NIPBL, FMN1, BSCL2, HYLS1, FANCL, WNT5A, RAF1, ITGA3, LRIG2, DLG3, CEP290, ROR2, FANCB, RECQL4, PIGA, TFAP2A, MAP2K1, PIGY, FANCD2, INPP5E, ZIC3, HES7, CHD7, TRPS1, SF3B4, PIGO, IFT70A, SEMA3A, ATXN10, LMX1B, CDKN1C, NSDHL, SNAP29, STRA6, DACH1, FGFR1, FGF8, ACTB, PMM2, TWIST2, SOS1, SHH, HOXD13, PIGL, JAG1, BRAF, LFNG, PEX5, GDNF, AIFM3, BMP7, PIGT, FGF3, MESP2, ACTG1, FOXP1, FGF10, ETFB, SCARF2, TMEM67, MYCN, JAM3, ZMPSTE24, DHCR7, TMCO1, CD96, SRCAP, GDF3, GLI2, PTPN11, PTF1A, IFT46, CCNQ, NFIX, SETBP1, FOXF1, GDF11, LMNA, LPP, POC1A, CDC5L, SMC1A, NOTCH2, KAT6B, PKD2, GPC3, CHRNG, ETFDH, WNT3, TSC2, ESCO2, FGFR3, RAI1, PAX8, PIGV, GFRA1, PORCN, ATP7A, ETFA, UPF3B, MID1, SH2B1, TTC8, ERCC8, UBE3A, LRP4, TSC1, RPS24, BICC1, ESRRG, LRP2, AXIN1, FOXC1, CILK1, ARID1B, CD151, EMG1, PTEN, RPS19, OSR1, UBR1, MKKS, PROK2, KRAS, FANCA, CTU2, PKD1, KCTD1, CREBBP
Column: mmc1.docx-1-Gene

Genes (34): MUC1, BMP4, GRIP1, ANOS1, DSTYK, ACE, REN, EYA1, SRGAP1, HPSE2, FREM1, TBX18, TRAP1, ITGA8, CHD1L, WNT4, RET, NRIP1, ROBO2, AGT, ETV4, SLIT2, SOX17, SIX1, GREB1L, FRAS1, CHRM3, FGF20, AGTR1, SIX2, GATA3, TNXB, PBX1, CRKL
Column: mmc1.docx-2-Gene

Genes (17): FN1, THBD, CD46, CFH, COL4A6, ADAMTS13, LYZ, CFB, SPRY2, FOXC2, EIF2AK3, CFHR1, CFHR3, COL4A4, GSN, CFI, CFHR5
Column: mmc1.docx-3-Gene

Genes (45): BCS1L, SLC26A4, CUL3, SLC7A7, EHHADH, ATP6V1B1, GNA11, AVP, RRM2B, FXYD6-FXYD2, SLC12A3, KCNJ5, CYP27B1, SLC4A4, CYP17A1, BSND, AP2S1, SCNN1G, SLC36A2, SCNN1A, SLC5A2, TRPM6, FGF23, SLC4A5, SLC6A19, SUCLA2, HSD11B2, SCNN1B, SLC2A2, MRPS22, CACNA1S, NR3C2, COG6, CLCNKA, CYP11B1, CNNM2, SCN4A, EGF, VIPAS39, SLC6A20, KLHL3, ATP6V1C2, COQ9, WNK1, GALNT3
Column: mmc1.docx-4-Gene

Genes (31): ATP7B, SLC26A1, APRT, KCNJ1, CA2, FAH, HOGA1, G6PC1, ATP6V0A4, CYP24A1, XDH, ATP6V1B1, CTNS, ALPL, SLC22A12, SLC4A1, NHERF1, SLC34A3, CLDN16, SLC7A9, FAM20A, CLDN19, AGXT, HNF4A, ALDOB, GRHPR, KCNJ10, HPRT1, SLC12A1, SLC34A1, VDR
Column: mmc1.docx-5-Gene

Genes (57): MAGI2, TTR, COQ6, CUBN, APOA1, ITGB4, SCARB2, XPO5, COQ8B, EMP2, SGPL1, TP53RK, FAT1, CRB2, NUP107, NUP85, DGKE, NUP133, KANK1, WDR73, AVIL, SYNPO, OSGEP, VPS33B, NUP93, PLCE1, ANLN, KANK4, LCAT, KANK2, MYH9, LAGE3, GPC5, PODXL, MYO1E, ELP1, WT1, ITGA3, TPRKB, APOE, SMARCAL1, ALG1, NPHS2, CD2AP, PDSS2, TRPC6, PTPRO, ARHGDIA, LAMB2, ARHGAP24, LMX1B, APOL1, NEU1, NUP205, NPHS1, COQ2, ACTN4
Column: mmc1.docx-6-Gene

Paper: PMC11577195
